Source: Rummagene, which extracts columns of genes from supplementary tables. Genes are given as human symbols even where the study used another organism, and not in the table's order.

Genes (7): CHST1 CHSY1 EXT1 HEXA RPL19 SULF2 XYLT2
Column: IRNF_47_2567528.nxml-Table_1-Gene

Genes (7): AKT1 EXT1 GAPDH HAS1 HAS2 HAS3 XYLT2
Column: IRNF_47_2567528.nxml-Table_2-Target

Paper: PMC12507111
